Paper: PMC8183993
Source: Rummagene, which extracts columns of genes from supplementary tables. Genes are given as human symbols even where the study used another organism, and not in the table's order.

Column: pbio.3001263.s010.xlsx-Fig_3B-Unnamed_2
Caption: 0.05. Factors in BLUE are related to the ER stress response. Data A in **S3 Data**  Numerical data for Fig 3.(XLSX)  Click here for additional data file
Genes (90): ACADVL, ADD1, AMFR, ARFGAP1, ASNS, ATF3, ATF4, ATF6, ATF6B, ATP6V0D1, BAK1, BAX, BFAR, BOK, CALR, CCND1, CDK5RAP3, COPS5, CREB3, CREB3L1, CREB3L2, CTH, CUL7, CXXC1, DAB2IP, DCTN1, DDX11, DERL1, DERL2, DNAJB11, DNAJB9, DNAJC3, EDEM1, EIF2AK2, EIF2AK3, EIF2S1, EP300, ERN1, EXTL2, EXTL3, FKBP14, GET3, GFPT1, GOSR2, GSK3A, HDGF, HERPUD1, HSP90B1, HSPA13, HSPA5, HYOU1, KLHDC3, LMNA, MBTPS1, MBTPS2, MYDGF, NCK1, NCK2, NFE2L2, PARP16, PDIA5, PDIA6, PIK3R1, PPP1R15A, PPP1R15B, PPP2R5B, PREB, PTPN1, PTPN2, RNF121, SEC31A, SHC1, SRPRB, SSR1, STUB1, SYVN1, TATDN2, TBL2, TLN1, TMEM33, TPP1, TSPYL2, VAPB, VCP, WFS1, WIPI1, XBP1, YIF1A, YOD1, ZBTB17

Column: pbio.3001263.s010.xlsx-Fig_3B-Unnamed_11
Caption: 0.05. Factors in BLUE are related to the ER stress response. Data A in **S3 Data**  Numerical data for Fig 3.(XLSX)  Click here for additional data file
Genes (36): ATF6B, BCL2L1, BFAR, CLU, CREB3, CREB3L1, DERL2, DNAJB9, DNAJC3, ERLEC1, HERPUD1, HSPA5, HYOU1, LRRK2, NCK1, NCK2, OPA1, OS9, PARK7, PPP1R15A, PPP1R15B, PTPN1, SGTA, SVIP, SYVN1, TMBIM6, TXNDC12, UBAC2, UBE2G2, UBE2J1, UBXN1, USP14, USP25, WFS1, XBP1, YOD1
